Paper: PMC9452532 (part 1 of 2)
Source: Rummagene, which extracts columns of genes from supplementary tables. Genes are given as human symbols even where the study used another organism, and not in the table's order.

Column: 41467_2022_32962_MOESM13_ESM.xlsx-Sheet1-Unnamed_0
Caption: set to obtain the stage-specific HR value. These results were presented in Supplementary Data **10**  Supplementary Data 10
Genes (1500): A2M A2ML1 ABCA1 ABCA10 ABCA12 ABCA13 ABCA2 ABCA3 ABCA4 ABCA5 ABCA6 ABCA7 ABCA8 ABCA9 ABCB1 ABCB11 ABCB4 ABCB5 ABCB6 ABCC11 ABCC5 ABCC8 ABCC9 ABI3BP ACACB ACAN ACE ACIN1 ACSM2A ACSS3 ACTN2 ADAM12 ADAM2 ADAM22 ADAM28 ADAM29 ADAMTS10 ADAMTS12 ADAMTS16 ADAMTS18 ADAMTS19 ADAMTS20 ADAMTS3 ADAMTS5 ADAMTS9 ADAMTSL1 ADAMTSL3 ADAMTSL4 ADCY1 ADCY10 ADCY2 ADCY5 ADCY8 ADGB ADGRA2 ADGRB1 ADGRB2 ADGRB3 ADGRF1 ADGRF5 ADGRG4 ADGRL2 ADGRL3 ADGRV1 AFDN AFF2 AFF3 AGBL1 AGBL4 AGL AGRN AHCTF1 AHNAK AHNAK2 AJUBA AK5 AK9 AKAP12 AKAP13 AKAP6 AKAP9 ALG13 ALK ALMS1 ALPK2 ALS2 AMER2 AMER3 AMOT AMPH ANK1 ANK2 ANK3 ANKFN1 ANKHD1 ANKIB1 ANKRD11 ANKRD12 ANKRD17 ANKRD24 ANKRD26 ANKRD30A ANKRD30B ANKRD31 ANKRD50 ANKS1B ANO1 ANO3 ANO4 ANO5 ANO8 AP3S1 APAF1 APC APOB AR ARAP2 ARAP3 ARFGEF1 ARFGEF2 ARFGEF3 ARHGAP21 ARHGAP29 ARHGAP30 ARHGAP31 ARHGAP33 ARHGAP35 ARHGAP39 ARHGAP44 ARHGAP5 ARHGEF1 ARHGEF17 ARHGEF18 ARHGEF4 ARID1A ARID1B ARID2 ARMCX5-GPRASP2 ASCC3 ASH1L ASPH ASPM ASTN1 ASTN2 ASXL1 ASXL2 ASXL3 ATAD2 ATAD2B ATAD5 ATF7IP ATG2A ATG2B ATM ATN1 ATP10A ATP10B ATP10D ATP13A3 ATP13A5 ATP7B ATP8A1 ATP8A2 ATP8B4 ATR ATRNL1 ATRX ATXN1 ATXN2 AUTS2 AXDND1 BAHCC1 BAP1 BARD1 BAZ1A BAZ2B BBX BCHE BCL11A BCL9 BCLAF1 BDP1 BICC1 BICRA BIRC6 BIVM-ERCC5 BLM BLTP1 BLTP2 BNC2 BOC BOD1L1 BPTF BRCA1 BRCA2 BRINP1 BRINP2 BRINP3 BRIP1 BRPF3 BRSK1 BRWD1 BRWD3 BSN BTBD8 C10orf71 C2CD3 C3 C6 C6orf132 CABIN1 CACNA1A CACNA1B CACNA1C CACNA1D CACNA1E CACNA1G CACNA1H CACNA1I CACNA1S CACNA2D1 CAD CADPS2 CAMSAP2 CAMSAP3 CAMTA1 CAPRIN2 CARD11 CARD14 CASP8 CASR CASZ1 CATSPERB CATSPERT CBLB CCDC141 CCDC171 CCDC178 CCDC18 CCDC180 CCDC191 CCDC39 CCDC40 CCDC7 CCDC88A CCDC88B CCDC88C CCNB3 CCSER1 CD163 CD163L1 CDAN1 CDC42BPA CDC42BPB CDC42BPG CDH10 CDH11 CDH12 CDH18 CDH19 CDH2 CDH22 CDH23 CDH26 CDH4 CDH6 CDH7 CDH8 CDH9 CDHR2 CDK12 CDK13 CDK5RAP2 CDKN2A CELSR1 CELSR2 CELSR3 CENPB CENPE CENPF CEP126 CEP152 CEP162 CEP170B CEP192 CEP250 CEP290 CEP295 CEP350 CFAP44 CFAP46 CFAP47 CFAP54 CFAP61 CFAP65 CFH CFTR CGN CGNL1 CHD1 CHD2 CHD3 CHD4 CHD5 CHD6 CHD7 CHD8 CHD9 CHEK2 CHL1 CIC CIITA CILP2 CIT CKAP5 CLASP1 CLASP2 CLIP1 CLIP2 CLSTN2 CLUH CMYA5 CNBD1 CNGB1 CNOT1 CNTN1 CNTN3 CNTN5 CNTN6 CNTNAP4 CNTNAP5 CNTRL COBL COBLL1 COL11A1 COL12A1 COL14A1 COL16A1 COL18A1 COL19A1 COL1A2 COL20A1 COL21A1 COL22A1 COL24A1 COL28A1 COL2A1 COL3A1 COL4A1 COL4A2 COL4A3 COL4A4 COL5A1 COL5A2 COL5A3 COL6A1 COL6A3 COL6A5 COL6A6 COL7A1 COL9A1 COPA CPAMD8 CPB1 CPLANE1 CPQ CPS1 CRACD CRB1 CREBBP CROCC CRYBG1 CRYBG3 CRYZL2P-SEC16B CSMD1 CSMD2 CSMD3 CSPG4 CTNNA2 CTNNA3 CTNND2 CTTNBP2 CUBN CUL3 CUL7 CUL9 CUX1 CUX2 CYFIP2 CYLC1 DAAM2 DAB2 DACT1 DAPK1 DCAF12L2 DCAF4L2 DCC DCDC1 DCHS1 DCHS2 DDX60 DENND2B DENND4B DENND4C DENND5B DEPDC5 DGKB DGKG DGKK DGKZ DHX36 DHX9 DIAPH2 DICER1 DIDO1 DIP2B DISP1 DISP3 DLC1 DLEC1 DLG2 DLGAP1 DLGAP2 DMBT1 DMD DMXL1 DMXL2 DNAH1 DNAH10 DNAH11 DNAH12 DNAH14 DNAH17 DNAH2 DNAH3 DNAH5 DNAH6 DNAH7 DNAH8 DNAH9 DNAI4 DNAJC13 DNHD1 DNMBP DOCK1 DOCK10 DOCK2 DOCK3 DOCK4 DOCK5 DOCK6 DOCK7 DOCK8 DOCK9 DOP1A DOP1B DOT1L DPP10 DPP6 DPYD DROSHA DSCAM DSCAML1 DSEL DSP DSPP DST DYNC1H1 DYNC1I1 DYNC2H1 DYSF DZIP3 EFCAB5 EFCAB6 EFR3A EGFLAM EGFR EHBP1 EIF2AK4 EIF4G1 ELAPOR2 ELFN2 EML5 ENPP1 ENPP2 EP300 EP400 EPB41L3 EPG5 EPHA10 EPHA2 EPHA3 EPHA5 EPHA6 EPHA7 EPHB1 EPHB4 EPPK1 ERBB2 ERBB4 ERCC6 ERICH3 ESPL1 ESRRG EVC2 EVPL EYA1 EYS F5 F8 FAM135A FAM135B FAM171A1 FAM171B FAM186A FAM47A FAM47C FANCM FAT1 FAT2 FAT3 FAT4 FBLN2 FBN1 FBN2 FBN3 FBXL7 FBXO38 FBXW7 FCGBP FCRL2 FCRL5 FER1L5 FER1L6 FGD4 FHOD3 FIGN FLG FLG2 FLNA FLNC FLT1 FLT4 FMN1 FMN2 FN1 FNDC1 FNIP1 FOCAD FPGT-TNNI3K FRAS1 FREM1 FREM2 FREM3 FRG2C FRMPD4 FRY FRYL FSCB FSHR FSIP2 FSTL5 GABRA2 GALNT17 GALNT8 GBF1 GCC2 GCN1 GIGYF2 GLI2 GLI3 GNAS GOLGA3 GOLGB1 GON4L GP2 GPR158 GPR37 GRAMD1B GREB1 GREB1L GRIA1 GRIA2 GRID1 GRID2 GRIK2 GRIN2A GRIN2B GRIN3A GRIN3B GRIP1 GRM1 GRM3 GRM6 GRM7 GRM8 GTF3C1 HACE1 HCN1 HCN4 HDAC9 HDLBP HEATR1 HEATR5A HEATR5B HECTD1 HECTD4 HECW1 HECW2 HELZ HELZ2 HEPH HEPHL1 HERC1 HERC2 HGF HIPK2 HIVEP1 HIVEP2 HIVEP3 HMCN1 HNF4G HRNR HSPG2 HTT HUWE1 HYDIN ICE1 IFT140 IFT172 IGF2R IGFN1 IGHMBP2 IGSF10 IGSF3 IGSF9B IL16 IMPG1 IMPG2 INPP4A INPPL1 INSRR IQGAP3 IQSEC1 IQUB IRF2BPL IRS4 ITGA4 ITGA7 ITGA8 ITGAL ITGB4 ITIH2 ITIH5 ITPR1 ITPR2 ITPR3 ITPRID1 ITPRID2 ITSN1 JAG1 JAG2 JMJD1C KALRN KANK1 KAT6A KAT6B KATNIP KCNAB1 KCNB2 KCNC2 KCND2 KCNH4 KCNH7 KCNJ3 KCNQ3 KCNT2 KCNU1 KDM3A KDM5B KDM6A KDM6B KDR KEAP1 KHDRBS2 KIAA0586 KIAA1210 KIAA1217 KIAA1549 KIAA1549L KIDINS220 KIF13A KIF13B KIF16B KIF1A KIF1B KIF20B KIF21A KIF21B KIF26B KIF2B KIF4B KIF6 KIF7 KLHDC7A KLHL1 KLHL4 KLHL6 KMT2A KMT2B KMT2C KMT2D KMT2E KNDC1 KNG1 KNTC1 KRT15 KRT5 KRT8 KTN1 L3MBTL4 LAMA1 LAMA2 LAMA3 LAMA4 LAMA5 LAMB1 LAMB4 LAMC1 LATS1 LCOR LCT LDB3 LEKR1 LEPR LGSN LILRB3 LIMCH1 LMO7 LMTK2 LOXHD1 LPA LPP LRBA LRFN5 LRP1 LRP1B LRP2 LRP6 LRPPRC LRRC4C LRRC53 LRRC7 LRRIQ1 LRRK1 LRRK2 LRRTM1 LRRTM4 LRTM3 LTBP1 LTBP2 LY75 LYST MACF1 MAGEC1 MAGEC3 MAGI2 MAGI3 MALRD1 MAML3 MAN2A2 MAP1A MAP1B MAP2 MAP3K1 MAP3K19 MAP3K4 MAPK8IP3 MARF1 MASP1 MAST1 MAST2 MAST3 MAST4 MATN2 MB21D2 MBD5 MCC MCF2 MCM3AP MDGA2 MDN1 MECOM MED1 MED12 MED12L MED13 MED13L MEF2C MEGF6 MEGF8 MESP2 MGA MGAM MGAM2 MIA2 MIA3 MICAL3 MKI67 MME MMP16 MMRN1 MON2 MORC1 MPDZ MRC2 MROH2A MROH2B MROH7 MROH9 MSH4 MSR1 MTCL1 MTMR4 MTOR MTR MTUS2 MUC12 MUC16 MUC17 MUC4 MUC5B MUC6 MYBPC1 MYBPC2 MYCBP2 MYH1 MYH10 MYH11 MYH13 MYH14 MYH15 MYH2 MYH4 MYH6 MYH7 MYH7B MYH8 MYH9 MYLK MYO10 MYO15A MYO16 MYO18A MYO18B MYO1F MYO3A MYO5A MYO7A MYO7B MYO9A MYO9B MYOCD MYOF MYOM1 MYOM2 MYOM3 MYPN MYT1L NAALADL2 NACAD NALCN NALF1 NAV1 NAV2 NAV3 NBAS NBEA NBEAL1 NCAM2 NCAPD3 NCKAP1L NCKAP5 NCOA1 NCOA2 NCOA3 NCOA6 NCOR1 NCOR2 NDST4 NEB NECTIN3 NEFH NELL1 NES NEXMIF NF1 NFASC NFAT5 NFE2L2 NHS NHSL1 NHSL3 NID1 NIN NIPBL NLGN1 NLRC5 NLRP11 NLRP12 NLRP14 NLRP3 NLRP4 NLRP5 NLRP8 NLRP9 NNT NOL4 NOL8 NOS1 NOS3 NOTCH1 NOTCH2 NOTCH3 NPAP1 NPAS3 NPAS4 NPC1 NPC1L1 NPHP3 NPHS1 NRAP NRG1 NRG3 NRIP1 NRK NRXN1 NRXN2 NRXN3 NSD1 NSD3 NUMA1 NUP155 NUP188 NUP210L NUP214 NUTM1 NWD1 NWD2 NYAP2 OBSCN OBSL1 ODAD2 OGDHL OLFM3 OPRM1 OR2L8 OR2T8 OR4K1 OR8K3 OTOF OTOG OTOGL OTOL1 OVCH1 PABPC1 PALB2 PALM2AKAP2 PAM PAPPA2 PARD3 PARD3B PARP14 PARP4 PATJ PBRM1 PCDH1 PCDH10 PCDH11X PCDH15 PCDH17 PCDH18 PCDH20 PCDH9 PCDHA1 PCDHA10 PCDHA12 PCDHA13 PCDHA2 PCDHA3 PCDHA5 PCDHA8 PCDHA9 PCDHAC1 PCDHB11 PCDHB2 PCDHB4 PCDHB6 PCDHB7 PCDHGA10 PCDHGA12 PCDHGA3 PCDHGA4 PCDHGA5 PCDHGA8 PCDHGB1 PCDHGB4 PCF11 PCLO PCNT PCNX1 PCNX2 PCNX3 PCSK5 PDE10A PDE11A PDE3A PDS5A PDS5B PDZD2 PDZRN4 PEG3 PEX5L PGK2 PHC3 PHF20L1 PHF3 PHIP PHKB PHRF1 PI4KA PIEZO1 PIEZO2 PIK3C2G PIK3CA PIK3CB PIK3CG PIK3R4 PIKFYVE PKD1 PKD1L1 PKDREJ PKHD1 PKHD1L1 PLCB1 PLCB4 PLCE1 PLCH1 PLCL1 PLEC PLEKHA5 PLEKHG4B PLEKHH2 PLIN4 PLPPR4 PLXNA1 PLXNA2 PLXNA4 PLXNB1 PLXNB2 PLXND1 PNPLA7 POLE POLQ POLR3A POM121L2 PPFIA1 PPFIA2 PPL PPP1R3A PPP1R9A PRDM1 PRDM16 PRDM2 PRDM9 PREX1 PREX2 PRKD1 PRKDC PROX1 PRR14L PRRC2B PRRC2C PRUNE2 PRX PSME4 PTCH1 PTCH2 PTEN PTPN13 PTPN14 PTPN21 PTPRB PTPRC PTPRD PTPRF PTPRM PTPRN2 PTPRO PTPRQ PTPRS PTPRT PTPRZ1 PUM2 PXDN PXDNL PYGB PZP QRICH2 QSER1 RAB11FIP1 RAB3GAP2 RABGAP1L RADIL RAG1 RAI1 RALGAPA1 RALGAPA2 RAPGEF6 RASA1 RASAL2 RASGRF1 RASGRF2 RB1 RB1CC1 RBBP6 RBFOX1 RBL1 RBMXL3 RBPJ RC3H1 RECQL4 REG3A RELN RESF1 REV3L RFX6 RGS7 RICTOR RIF1 RIMS1 RIMS2 RIN2 RIPK4 RLF RNF17 RNF213 ROBO1 ROBO3 ROCK1 ROS1 RP1 RP1L1 RPGRIP1L RPS6KA6 RPTOR RREB1 RTL1 RTN1 RTTN RUNX1T1 RYR1 RYR2 RYR3 SACS SALL1 SALL4 SAMD9 SAMD9L SATB2 SBF1 SBF2 SCAF11 SCAPER SCN10A SCN11A SCN1A SCN2A SCN3A SCN4A SCN5A SCN7A SCN8A SCN9A SCUBE1 SDK1 SDK2 SEC16A SEC24B SELP SEMA3A SEMA3D SEMA3E SEMA5A SEMA5B SEMG2 SENP6 SETBP1 SETD1A SETD1B SETD2 SETX SFI1 SGIP1 SHANK1 SHANK2 SHPRH SHROOM3 SHROOM4 SI SIDT1 SIM1 SIPA1L1 SIPA1L2 SIPA1L3 SLC12A1 SLC13A1 SLC26A7 SLC39A12 SLC4A10 SLC4A4 SLC4A8 SLC5A7 SLC7A14 SLC8A1 SLC9C2 SLCO1C1 SLCO5A1 SLIT2 SLITRK2 SLITRK3 SLITRK5 SLTM SLX4 SMARCA4 SMARCC2 SMC4 SMCHD1 SMG1 SNTG1 SON SORBS1 SORBS2 SORCS1 SORCS3 SOX11 SOX5 SPAG17 SPAG9 SPATA16 SPATA31D1 SPATA31H1 SPEF2 SPEG SPEN SPG11 SPHKAP SPINK5 SPTA1 SPTAN1 SPTB SPTBN1 SPTBN2 SPTBN4 SPTBN5 SRCAP SRRD SRRM2 SSH2 ST18 STAB1 STAB2 STAG1 STARD9 STIL STXBP5L STYXL2 SULF1 SUPT6H SVEP1 SVIL SYCP1 SYCP2 SYNE1 SYNE2 SYNJ1 SYNJ2 SYT10 SYTL2 SZT2 TACC2 TAF1 TAF1L TAF2 TANC1 TANC2 TAOK2 TASOR2 TBC1D32 TBCEL-TECTA TCF20 TCHH TDG TDRD15 TDRD5 TDRD6 TDRD9 TECPR1 TENM1 TENM2 TENM3 TENM4 TEP1 TET1 TET2 TET3 TEX14 TEX15 TG TGFBR2 THBS1 THSD7A THSD7B TIAM1 TIAM2 TICRR TLL1 TLN1 TLN2 TLR4 TMC3 TMC5 TMEM132B TMEM132C TMEM132D TMTC2 TNC TNIK TNN TNR TNRC18 TNRC6C TNXB TOGARAM1 TONSL TOPAZ1 TOPBP1 TP53 TP63 TPO TPR TRANK1 TRAPPC9 TRHDE TRIM42 TRIM67 TRIO TRIOBP TRIP11 TRIP12 TRMT10C TRPA1 TRPC7 TRPM3 TRPM6 TRPM7 TRPS1 TRRAP TSGA10 TSHZ1 TSHZ3 TSPOAP1 TTC14 TTC21B TTC28 TTC3 TTC6 TTLL5 TTN TUBGCP6 TULP4 TUT4 UBE2O UBE4B UBN1 UBR2 UBR3 UBR4 UBR5 UNC13A UNC13C UNC5C UNC5D UNC79 UNC80 URB1 USF3 USH2A USP29 USP34 USP35 USP7 USP9X UTP20 UTRN VCAN VEPH1 VPS13A VPS13B VPS13C VPS13D VPS8 VWA3B VWA5B2 VWA8 VWDE VWF WASHC5 WDFY3 WDFY4 WDR17 WDR33 WDR49 WDR64 WDR72 WDR87 WDR90 WNK1 WNK2 WNK4 WWC2 XIRP1 XIRP2 XKR4 XRN1 YEATS2 YLPM1 ZAN ZBBX ZBTB20 ZC3H13 ZC3H3 ZDBF2 ZEB1 ZEB2 ZFAT ZFC3H1 ZFHX2 ZFHX3 ZFHX4 ZFP36L2 ZFPM2 ZFR2 ZFYVE26 ZIC1 ZIM3 ZNF106 ZNF107 ZNF208 ZNF257 ZNF292 ZNF318 ZNF337 ZNF407 ZNF418 ZNF420 ZNF423 ZNF429 ZNF462 ZNF469 ZNF479 ZNF496 ZNF521 ZNF534 ZNF536 ZNF541 ZNF560 ZNF568 ZNF607 ZNF609 ZNF626 ZNF638 ZNF646 ZNF675 ZNF717 ZNF721 ZNF729 ZNF750 ZNF804A ZNF804B ZNF814 ZNF831 ZNF835 ZNF845 ZNF850 ZNF91 ZNF99 ZNFX1 ZSWIM8 ZZEF1

Column: 41467_2022_32962_MOESM6_ESM.xlsx-Sheet1-gene
Caption: potential research values were not fully covered in some platforms, including MUC4, OR2L8, and AP**3**  Supplementary Data 3
Genes (13): AP3S1 CDK11B CHD1L EPPK1 ERCC6 IGFN1 KRTAP9-2 LILRB3 MUC4 OR2L8 TTC6 WDFY4 ZNF845

Column: 41467_2022_32962_MOESM15_ESM.xlsx-Figure_1b-Unnamed_0
Genes (1000): A2M A2ML1 ABCA1 ABCA12 ABCA13 ABCA2 ABCA3 ABCA4 ABCA6 ABCA7 ABCA8 ABCA9 ABCB1 ABCB11 ABCB4 ABCB5 ABCC5 ABCC8 ABCC9 ABI3BP ACACB ACAN ACSS3 ACTN2 ADAM22 ADAM28 ADAM29 ADAMTS12 ADAMTS16 ADAMTS18 ADAMTS19 ADAMTS20 ADAMTS3 ADAMTS9 ADAMTSL1 ADCY2 ADCY5 ADCY8 ADGB ADGRB1 ADGRB3 ADGRF5 ADGRG4 ADGRL2 ADGRL3 ADGRV1 AFDN AFF2 AFF3 AGRN AHCTF1 AHNAK AHNAK2 AJUBA AK5 AK9 AKAP13 AKAP6 AKAP9 ALK ALMS1 ALPK2 AMPH ANK1 ANK2 ANK3 ANKHD1 ANKRD11 ANKRD17 ANKRD26 ANKRD30B ANKRD31 ANKS1B ANO1 ANO5 APC APOB ARAP2 ARFGEF1 ARFGEF2 ARFGEF3 ARHGAP31 ARHGAP35 ARHGAP39 ARHGAP5 ARHGEF17 ARID1A ARID1B ARID2 ARMCX5-GPRASP2 ASCC3 ASH1L ASPM ASTN1 ASTN2 ASXL1 ASXL3 ATAD2 ATAD2B ATF7IP ATG2A ATG2B ATM ATP10A ATP10B ATP10D ATP13A5 ATP8B4 ATR ATRNL1 ATRX ATXN2 AUTS2 AXDND1 BAP1 BAZ2B BCHE BCL11A BCL9 BCLAF1 BICC1 BIRC6 BLTP1 BNC2 BOD1L1 BPTF BRCA1 BRCA2 BRINP1 BRINP3 BRIP1 BRPF3 BRWD1 BRWD3 BSN BTBD8 C10orf71 C2CD3 C3 C6 CABIN1 CACNA1A CACNA1B CACNA1C CACNA1E CACNA1G CACNA1H CACNA1S CACNA2D1 CAD CADPS2 CAMSAP2 CAMTA1 CASP8 CASR CASZ1 CCDC141 CCDC178 CCDC39 CCDC40 CCDC88A CCDC88B CDC42BPA CDC42BPB CDH10 CDH11 CDH12 CDH18 CDH19 CDH23 CDH6 CDH7 CDH8 CDH9 CDK12 CDK13 CDKN2A CELSR1 CELSR2 CELSR3 CENPB CENPE CENPF CEP126 CEP152 CEP170B CEP192 CEP250 CEP290 CEP295 CEP350 CFAP44 CFAP46 CFAP47 CFAP54 CFAP65 CFTR CGNL1 CHD1 CHD2 CHD3 CHD4 CHD6 CHD7 CHD8 CHD9 CHL1 CIT CLASP1 CLUH CMYA5 CNBD1 CNOT1 CNTN3 CNTN5 CNTN6 CNTNAP4 CNTNAP5 CNTRL COBL COL11A1 COL12A1 COL14A1 COL18A1 COL19A1 COL1A2 COL22A1 COL24A1 COL28A1 COL3A1 COL4A1 COL4A2 COL4A4 COL5A1 COL5A3 COL6A3 COL6A5 COL6A6 COL7A1 COL9A1 CPAMD8 CPLANE1 CPS1 CRACD CRB1 CREBBP CRYBG1 CRYBG3 CSMD1 CSMD2 CSMD3 CTNNA2 CTNNA3 CTNND2 CTTNBP2 CUBN CUL3 CUL9 CUX1 CUX2 CYFIP2 DAAM2 DAPK1 DCAF12L2 DCAF4L2 DCC DCDC1 DCHS1 DCHS2 DENND5B DGKB DIDO1 DIP2B DISP3 DLC1 DLG2 DLGAP1 DMBT1 DMD DMXL1 DMXL2 DNAH1 DNAH10 DNAH11 DNAH14 DNAH17 DNAH2 DNAH3 DNAH5 DNAH6 DNAH7 DNAH8 DNAH9 DNAJC13 DNHD1 DNMBP DOCK10 DOCK2 DOCK3 DOCK4 DOCK5 DOCK6 DOCK7 DOCK8 DOP1A DOP1B DPP10 DPP6 DPYD DROSHA DSCAM DSCAML1 DSP DSPP DST DYNC1H1 DYNC2H1 DYSF DZIP3 EFCAB6 EGFLAM EGFR EIF4G1 ELFN2 EP300 EP400 EPB41L3 EPHA10 EPHA2 EPHA3 EPHA5 EPHA6 EPHA7 EPPK1 ERBB4 ERCC6 ERICH3 EVC2 EVPL EYA1 EYS F5 F8 FAM135A FAM135B FAM47A FAM47C FANCM FAT1 FAT2 FAT3 FAT4 FBN1 FBN2 FBN3 FBXW7 FCGBP FER1L6 FLG FLG2 FLNA FLNC FLT4 FMN1 FMN2 FN1 FNDC1 FPGT-TNNI3K FRAS1 FREM1 FREM2 FREM3 FRY FRYL FSCB FSIP2 FSTL5 GABRA2 GALNT8 GCC2 GCN1 GIGYF2 GLI3 GNAS GOLGA3 GOLGB1 GON4L GPR158 GREB1 GREB1L GRID1 GRID2 GRIK2 GRIN2A GRIN2B GRIN3A GRM1 GRM3 GRM7 GRM8 GTF3C1 HCN1 HDAC9 HEATR1 HEATR5B HECTD1 HECTD4 HECW1 HECW2 HELZ2 HEPHL1 HERC1 HERC2 HGF HIVEP1 HIVEP2 HIVEP3 HMCN1 HNF4G HRNR HSPG2 HTT HUWE1 HYDIN ICE1 IFT140 IGF2R IGFN1 IGHMBP2 IGSF10 IGSF3 IGSF9B IL16 IMPG1 INSRR IQGAP3 IRF2BPL ITGA4 ITGA8 ITGB4 ITPR1 ITPR2 ITPR3 ITPRID1 ITSN1 JAG1 JAG2 JMJD1C KALRN KAT6A KATNIP KCNB2 KCND2 KCNH7 KCNJ3 KCNQ3 KCNT2 KDM6A KDR KEAP1 KIAA0586 KIAA1210 KIAA1217 KIAA1549 KIAA1549L KIDINS220 KIF13A KIF13B KIF16B KIF1A KIF21A KIF26B KIF2B KLHL1 KMT2A KMT2C KMT2D KMT2E KNDC1 KNTC1 KRT5 KTN1 LAMA1 LAMA2 LAMA3 LAMA4 LAMA5 LAMB1 LAMB4 LAMC1 LATS1 LCT LEPR LMO7 LOXHD1 LPA LRBA LRFN5 LRP1 LRP1B LRP2 LRP6 LRRC4C LRRC7 LRRIQ1 LRRK2 LRRTM1 LRRTM4 LRTM3 LTBP1 LYST MACF1 MAGEC1 MAGEC3 MAGI2 MALRD1 MAML3 MAP1A MAP1B MAP2 MAP3K19 MAPK8IP3 MAST4 MATN2 MB21D2 MBD5 MDGA2 MDN1 MECOM MED1 MED12L MED13 MEGF8 MGA MGAM MGAM2 MKI67 MMP16 MON2 MORC1 MPDZ MROH2B MROH9 MTOR MTUS2 MUC12 MUC16 MUC17 MUC4 MUC5B MUC6 MYCBP2 MYH1 MYH10 MYH11 MYH13 MYH14 MYH15 MYH2 MYH4 MYH6 MYH7 MYH7B MYH8 MYH9 MYLK MYO10 MYO15A MYO16 MYO18A MYO18B MYO1F MYO3A MYO7A MYO7B MYO9A MYO9B MYOCD MYOF MYOM1 MYPN MYT1L NAALADL2 NALCN NAV2 NAV3 NBAS NBEA NBEAL1 NCAM2 NCKAP5 NCOA2 NCOA6 NCOR1 NCOR2 NDST4 NEB NECTIN3 NELL1 NES NEXMIF NF1 NFASC NFE2L2 NHS NHSL1 NID1 NIN NIPBL NLGN1 NLRP12 NLRP3 NLRP4 NLRP8 NNT NOL4 NOS1 NOTCH1 NOTCH2 NOTCH3 NPAP1 NPHP3 NPHS1 NRAP NRG1 NRG3 NRK NRXN1 NRXN2 NRXN3 NSD1 NSD3 NUMA1 NUP210L NWD1 OBSCN OR2L8 OTOF OTOG OTOGL OVCH1 PABPC1 PALM2AKAP2 PAM PAPPA2 PARD3 PARD3B PATJ PCDH10 PCDH11X PCDH15 PCDH17 PCDH20 PCDH9 PCDHA1 PCDHA10 PCDHA12 PCDHA13 PCDHA2 PCDHA3 PCDHGB1 PCLO PCNT PCNX1 PCNX2 PCSK5 PDE10A PDE3A PDZD2 PDZRN4 PEG3 PGK2 PHF3 PHIP PIEZO1 PIEZO2 PIK3C2G PIK3CA PIKFYVE PKD1 PKD1L1 PKHD1 PKHD1L1 PLCB1 PLCB4 PLCE1 PLCH1 PLCL1 PLEC PLEKHG4B PLIN4 PLXNA1 PLXNA2 PLXNA4 PLXNB2 PLXND1 POLQ POM121L2 PPFIA2 PPL PPP1R3A PPP1R9A PRDM2 PRDM9 PREX1 PREX2 PRKD1 PRKDC PRR14L PRRC2B PRRC2C PRUNE2 PTCH1 PTEN PTPN13 PTPRB PTPRD PTPRF PTPRM PTPRN2 PTPRO PTPRQ PTPRS PTPRT PTPRZ1 PXDN PXDNL PZP RABGAP1L RAI1 RALGAPA2 RASA1 RASGRF1 RB1 RB1CC1 RBBP6 RBMXL3 RBPJ REG3A RELN REV3L RFX6 RGS7 RICTOR RIF1 RIMS1 RIMS2 RLF RNF213 ROS1 RP1 RP1L1 RPGRIP1L RPTOR RTL1 RTTN RUNX1T1 RYR1 RYR2 RYR3 SACS SALL1 SAMD9 SAMD9L SBF1 SBF2 SCAPER SCN10A SCN11A SCN1A SCN2A SCN3A SCN4A SCN5A SCN7A SCN9A SDK1 SDK2 SELP SEMA3A SEMA3D SEMA3E SEMA5A SEMA5B SETBP1 SETD1A SETD1B SETD2 SETX SFI1 SHANK1 SHANK2 SHPRH SHROOM4 SI SIPA1L1 SIPA1L3 SLC12A1 SLC26A7 SLC4A10 SLC4A4 SLCO1C1 SLCO5A1 SLIT2 SLITRK2 SLITRK3 SLITRK5 SMARCA4 SMC4 SMCHD1 SMG1 SON SORBS1 SORBS2 SORCS1 SORCS3 SPAG17 SPATA31D1 SPATA31H1 SPEF2 SPEG SPEN SPG11 SPHKAP SPTA1 SPTAN1 SPTB SPTBN4 SPTBN5 SRCAP SRRM2 ST18 STAB2 STAG1 STARD9 STXBP5L STYXL2 SVEP1 SVIL SYCP2 SYNE1 SYNE2 SYNJ1 SYTL2 SZT2 TACC2 TAF1 TAF1L TAF2 TANC1 TANC2 TBC1D32 TBCEL-TECTA TCHH TDG TDRD15 TDRD5 TDRD6 TECPR1 TENM1 TENM2 TENM3 TENM4 TEP1 TET2 TET3 TEX15 TG TGFBR2 THSD7A THSD7B TICRR TLN1 TLN2 TLR4 TMEM132B TMEM132C TMEM132D TNC TNIK TNN TNR TNRC18 TOGARAM1 TP53 TPO TPR TRANK1 TRAPPC9 TRHDE TRIM42 TRIO TRIOBP TRIP11 TRIP12 TRMT10C TRPA1 TRPM3 TRPM6 TRPM7 TRPS1 TRRAP TSHZ3 TSPOAP1 TTC14 TTC28 TTC3 TTN TUBGCP6 TULP4 UBR2 UBR3 UBR4 UBR5 UNC13A UNC13C UNC5C UNC5D UNC79 UNC80 USF3 USH2A USP29 USP34 USP9X UTP20 UTRN VCAN VEPH1 VPS13A VPS13B VPS13C VPS13D VPS8 VWA3B VWA5B2 VWDE VWF WASHC5 WDFY3 WDFY4 WDR17 WDR33 WDR49 WDR64 WDR72 WDR87 WDR90 WNK1 WNK2 XIRP1 XIRP2 YEATS2 YLPM1 ZAN ZBBX ZBTB20 ZC3H13 ZDBF2 ZEB1 ZEB2 ZFAT ZFC3H1 ZFHX2 ZFHX3 ZFHX4 ZFP36L2 ZFPM2 ZFYVE26 ZIC1 ZNF107 ZNF208 ZNF257 ZNF292 ZNF318 ZNF407 ZNF423 ZNF429 ZNF462 ZNF469 ZNF479 ZNF521 ZNF534 ZNF536 ZNF541 ZNF568 ZNF638 ZNF646 ZNF717 ZNF729 ZNF750 ZNF804A ZNF804B ZNF814 ZNF831 ZNF835 ZNF91 ZNF99 ZNFX1 ZZEF1

Column: 41467_2022_32962_MOESM15_ESM.xlsx-Figure_1c-TP53
Genes (8): CSMD3 FAT1 KMT2D LRP1B MUC16 NOTCH1 SYNE1 TTN

Column: 41467_2022_32962_MOESM15_ESM.xlsx-Figure_3a-Unnamed_2
Genes (26): ATM ATR BRCA1 BRCA2 CHEK1 CHEK2 FANCM MDM2 MLH1 MLH3 MSH2 MSH3 MSH4 MSH6 PARP1 PARP2 PARP3 PMS1 PMS2 POLE POLQ RAD51 RIF1 TDG WDR33 WRN

Column: 41467_2022_32962_MOESM15_ESM.xlsx-Figure_3a-Unnamed_11
Genes (14): ALK BRAF BRCA1 BRCA2 CD274 EGFR ERBB2 FGFR1 KRAS MET NTRK1 RET ROS1 VEGFA

Column: 41467_2022_32962_MOESM15_ESM.xlsx-Figure_3a-Unnamed_19
Genes (11): CNTN6 FBXW7 JAG1 NCOR1 NCOR2 NOTCH1 NOTCH2 NOTCH3 NOTCH4 RBPJ SPEN

Column: 41467_2022_32962_MOESM15_ESM.xlsx-Figure_3a-Unnamed_27
Genes (12): ATRX BAP1 CREBBP EP300 KDM3A KDM6A KMT2A KMT2C KMT2D KMT2E NSD1 SRCAP

Column: 41467_2022_32962_MOESM15_ESM.xlsx-Figure_3a-Unnamed_35
Genes (16): ALK ARAF EGFR ERBB2 ERBB4 FGFR1 INSRR JAK2 KRAS MET NF1 RASA1 RASAL2 RASGRF1 RASGRF2 ROS1

Column: 41467_2022_32962_MOESM15_ESM.xlsx-Figure_3a-Unnamed_43
Genes (12): AKT1 AKT2 AKT3 MTOR PDK1 PIK3CA PIK3CB PIK3R1 PIK3R2 PIK3R3 PTEN RICTOR

Column: 41467_2022_32962_MOESM15_ESM.xlsx-Figure_3a-Unnamed_51
Genes (12): ATM ATR CCND1 CCND2 CDK4 CDK6 CDKN1B CDKN2A CDKN2B CHEK2 E2F1 RB1

Column: 41467_2022_32962_MOESM15_ESM.xlsx-Figure_3a-Unnamed_59
Genes (11): AJUBA CRB1 DCHS1 DCHS2 FAT1 FAT2 FAT3 FAT4 HMCN1 LATS1 PTPN14

Column: 41467_2022_32962_MOESM15_ESM.xlsx-Figure_4a-Gene
Genes (100): ABCA13 ADGRV1 AHNAK AHNAK2 AJUBA AKAP9 APOB ASPM BIRC6 BLTP1 CDH10 CDKN2A CNTNAP5 COL11A1 COL12A1 COL22A1 COL6A5 COL6A6 CREBBP CSMD1 CSMD3 CTNNA2 CUBN DMD DNAH11 DNAH14 DNAH17 DNAH3 DNAH5 DNAH6 DNAH7 DNAH8 DNAH9 DST DYNC2H1 EP300 EPPK1 EYS FAM135B FAT1 FAT2 FAT3 FAT4 FBXW7 FLG FMN2 FSIP2 HMCN1 HYDIN IGFN1 KALRN KMT2C KMT2D LAMA2 LRP1B LRP2 MACF1 MDN1 MUC16 MUC17 MUC4 MUC5B NAV3 NEB NFE2L2 NOTCH1 NOTCH3 OBSCN PCDH15 PCLO PIK3CA PKHD1 PKHD1L1 PLEC RB1 RELN RP1 RYR1 RYR2 RYR3 SCN1A SI SPEN SPTA1 SRCAP SYNE1 SYNE2 THSD7A TP53 TTN UNC13C UNC80 USH2A VPS13B WDFY4 XIRP2 ZFHX3 ZFHX4 ZNF750 ZNF804B
